Gene lists read by software from the paper's tables and supplementary files (Rummagene). Names were converted to human gene symbols, whatever the organism studied; row order is not kept.

Genes (1783): AAAS, AARS1, AARS2, ABCB10, ABCB6, ABCB7, ABCE1, ABCF1, ABHD10, ABHD11, ABHD16A, ABHD5, ACAA1, ACAA2, ACAD9, ACADM, ACADS, ACADSB, ACADVL, ACAT1, ACBD3, ACIN1, ACLY, ACO2, ACOT13, ACOT8, ACOT9, ACOX1, ACP1, ACSF3, ACSL3, ACSL4, ACTB, ACTL6A, ACTN4, ACTR1B, ADAM10, ADPGK, ADRM1, AFG3L2, AGK, AGPAT5, AGPS, AGTRAP, AHCY, AHNAK, AHSA1, AIFM1, AIMP1, AK2, AK3, AK4, AKAP1, AKAP12, AKAP8, AKAP8L, AKR1C2, AKR7A2, ALB, ALDH18A1, ALDH1A2, ALDH1B1, ALDH2, ALDH4A1, ALDH5A1, ALDOA, ALDOC, ALG5, ALG9, ALYREF, ANAPC7, ANO10, ANP32A, ANP32B, ANXA1, ANXA11, ANXA2, ANXA3, ANXA4, ANXA5, AP1B1, AP2A1, AP2B1, AP2M1, API5, APMAP, APOBEC3C, APOC1, APOC3, APOO, APOOL, AQR, ARCN1, ARF1, ARF4, ARG2, ARHGDIA, ARHGEF2, ARID1A, ARID3A, ARL6IP5, ARL8B, ARMC10, ARPC3, ASAH1, ASH2L, ASNS, ATAD3A, ATAD3B, ATIC, ATL2, ATL3, ATP13A1, ATP1A1, ATP1B3, ATP2A2, ATP2A3, ATP5F1A, ATP5F1B, ATP5F1C, ATP5F1D, ATP5IF1, ATP5ME, ATP5MF, ATP5MG, ATP5MK, ATP5PB, ATP5PD, ATP5PF, ATP5PO, ATP6AP1, ATP6AP2, ATP6V0C, ATP6V0D1, ATP6V1A, ATP6V1B2, ATP6V1E1, ATP6V1F, ATP6V1G1, ATP6V1H, AUP1, AURKB, B2M, B3GAT3, B4GAT1, BAG2, BANF1, BAX, BCAP31, BCAS2, BCAT2, BCL2L1, BCL2L13, BCLAF1, BCS1L, BID, BLMH, BLVRB, BOLA3, BRI3BP, BSG, BST2, BTF3, BUB3, BUD31, BYSL, C19orf25, C1QBP, C8orf82, CACYBP, CAD, CALM2, CALR, CALU, CAND1, CANX, CAP1, CAPN1, CAPNS1, CAPRIN1, CAPZB, CAT, CBX3, CBX5, CCAR1, CCAR2, CCDC47, CCNK, CCT2, CCT3, CCT4, CCT5, CCT6A, CCT7, CCT8, CD2BP2, CD59, CD81, CDC37, CDC40, CDC42, CDC5L, CDC73, CDK1, CDK11B, CDK12, CDK2AP1, CDK5RAP3, CDKAL1, CEBPZ, CELF1, CENPF, CEPT1, CERS2, CFL1, CHAF1B, CHAMP1, CHCHD2, CHCHD3, CHCHD4, CHD4, CHERP, CHORDC1, CHP1, CHTOP, CIRBP, CISD1, CISD2, CKAP5, CKB, CLCN7, CLIC1, CLINT1, CLPB, CLPP, CLPTM1, CLPTM1L, CLPX, CLTA, CLTC, CMAS, CMC1, CNBP, CNIH4, CNP, CNPY3, COA6, COIL, COLGALT1, COMT, COMTD1, COPA, COPB1, COPB2, COPE, COPG1, COQ3, COQ8A, COQ9, COX17, COX20, COX4I1, COX5A, COX5B, COX6B1, COXFA4, CPD, CPNE1, CPNE3, CPOX, CPSF1, CPSF2, CPSF3, CPSF4, CPSF6, CPSF7, CPT1A, CPT2, CREG1, CRKL, CRNKL1, CRTAP, CRYZ, CS, CSE1L, CSNK1A1, CSNK2A1, CSNK2A2, CSNK2B, CSTB, CSTF1, CSTF2, CSTF3, CTNNBL1, CTR9, CTSA, CTSB, CTSC, CTSD, CTSH, CTSL, CUTA, CWC22, CYB5B, CYB5R1, CYB5R3, CYC1, CYCS, CYP51A1, DAD1, DAP3, DARS1, DARS2, DAZAP1, DBT, DCAKD, DCTPP1, DCXR, DDB1, DDOST, DDRGK1, DDX1, DDX17, DDX18, DDX19A, DDX21, DDX23, DDX24, DDX39A, DDX39B, DDX3X, DDX46, DDX47, DDX5, DDX50, DDX6, DECR1, DEK, DERL1, DHCR24, DHCR7, DHODH, DHRS1, DHRS4, DHRS7, DHRS7B, DHX15, DHX30, DHX9, DIABLO, DIAPH1, DIDO1, DKC1, DLAT, DLD, DLST, DMAC2L, DNAJA1, DNAJA2, DNAJA3, DNAJB1, DNAJB11, DNAJB12, DNAJC1, DNAJC10, DNAJC17, DNAJC19, DNASE2, DNTTIP2, DPF2, DPM1, DPM3, DPY30, DRAP1, DRG1, DTYMK, DUT, DYNC1H1, EARS2, EBP, ECH1, ECHS1, ECI1, ECI2, ECM1, EDC4, EEF1A1, EEF1B2, EEF1D, EEF1G, EEF2, EFTUD2, EHHADH, EIF1, EIF2AK2, EIF2B4, EIF2S1, EIF2S2, EIF2S3, EIF3A, EIF3C, EIF3F, EIF3L, EIF3M, EIF4A1, EIF4A3, EIF4G1, EIF5A, EIF5B, EIF6, ELAC2, ELAVL1, ELOB, EMC1, EMC2, EMC7, EMD, ENDOG, ENO1, EP400, EPB41L2, EPCAM, EPHX1, EPHX2, EPPK1, EPRS1, ERAL1, ERAP1, ERG28, ERH, ERLEC1, ERLIN1, ERLIN2, ERMP1, ERO1A, ERP29, ERP44, ESYT1, ESYT2, ETF1, ETFA, ETFB, ETHE1, EWSR1, EXOSC10, EXOSC2, EXOSC5, EXOSC6, EXOSC7, EXOSC8, EXOSC9, EZR, F11R, FADS1, FADS3, FAF2, FAH, FAHD1, FAHD2A, FAM162A, FAM20B, FAM3C, FANCI, FARSA, FARSB, FASN, FASTKD2, FASTKD4, FASTKD5, FBL, FDFT1, FDX1, FDXR, FECH, FEN1, FERMT3, FH, FIP1L1, FIS1, FKBP1A, FKBP2, FKBP3, FKBP4, FLAD1, FLNA, FLNB, FLNC, FLOT1, FRG1, FUBP1, FUBP3, FUNDC2, FUS, FXN, FXR1, G3BP1, G3BP2, G6PD, GADD45GIP1, GALNT2, GALNT7, GANAB, GAPDH, GAR1, GART, GATA1, GATAD2A, GATB, GATD3, GCAT, GCDH, GCN1, GCSH, GDI2, GEMIN5, GET3, GFM1, GFM2, GFPT1, GGH, GLB1, GLG1, GLMP, GLO1, GLRX3, GLRX5, GLS, GLUD1, GLYR1, GMPS, GNA14, GNAI3, GNB1, GNB2, GNPAT, GNS, GOLGA2, GOLGB1, GOLIM4, GORASP2, GOSR1, GOSR2, GOT1, GOT2, GP1BB, GPAA1, GPAT3, GPHRB, GPI, GRHPR, GRPEL1, GRSF1, GSR, GSTK1, GSTO1, GSTP1, GTF2H4, GTF2I, GTF3C1, GTF3C4, GTPBP10, GTPBP3, GTPBP4, GUF1, GUK1, H1-10, H1-2, H1-5, H2AC18, H2AZ2, H2BC15, H3-3B, H3C1, H4C1, HACD3, HACL1, HACL2, HADH, HADHA, HADHB, HARS2, HAX1, HBG1, HBG2, HBZ, HCCS, HCFC1, HDAC1, HDGFL2, HDHD5, HDLBP, HEATR1, HEMGN, HEXA, HEXB, HIBADH, HIBCH, HIC2, HIGD1A, HIGD2A, HINT1, HINT2, HK1, HK2, HM13, HMG20A, HMGB1, HMGB2, HMGB3, HMGCL, HMGN1, HMGN2, HMOX2, HNRNPA0, HNRNPA1, HNRNPA2B1, HNRNPA3, HNRNPAB, HNRNPC, HNRNPD, HNRNPDL, HNRNPF, HNRNPH1, HNRNPH2, HNRNPH3, HNRNPK, HNRNPL, HNRNPLL, HNRNPM, HNRNPR, HNRNPU, HNRNPUL1, HNRNPUL2, HPCAL1, HPRT1, HRC, HS2ST1, HSD17B10, HSD17B11, HSD17B12, HSD17B4, HSD17B8, HSDL1, HSDL2, HSP90AA1, HSP90AB1, HSP90B1, HSPA4, HSPA5, HSPA8, HSPA9, HSPB1, HSPD1, HSPE1, HSPH1, HTATIP2, HTRA2, HYOU1, IARS1, IARS2, ICAM2, IDH1, IDH2, IDH3A, IDH3B, IDH3G, IER3IP1, IFITM1, IGF2BP1, IGF2BP2, IGF2BP3, IGF2R, IK, ILF2, ILF3, IMMT, IMPDH2, INTS10, INTS13, INTS14, IPO5, IPO7, IPO9, IQGAP1, ISOC1, ISOC2, ITGA5, ITGB1, JAGN1, KARS1, KDELR2, KDM5B, KGD4, KHDRBS1, KHSRP, KIF22, KIFC1, KPNA2, KPNA3, KPNA4, KPNB1, KRT1, KRT10, KRT18, KRT19, KRT2, KRT8, KRT9, KRTCAP2, L2HGDH, LAMP1, LAMTOR1, LAMTOR2, LAMTOR3, LAMTOR5, LAP3, LARP1, LARP4, LARS2, LBR, LCLAT1, LCP1, LDAH, LDHA, LDHB, LDLR, LETM1, LGALS1, LIG3, LIMK2, LMAN1, LMAN2, LMAN2L, LMBRD1, LMNA, LMNB1, LNPEP, LONP1, LPCAT1, LRPPRC, LRRC47, LRRC59, LSM2, LSM3, LSM4, LSM6, LSM7, LSM8, LSR, LSS, LUC7L2, LUC7L3, LYPLA1, LYPLAL1, LYRM7, M6PR, MACROD1, MAGOH, MALSU1, MAN2B1, MANF, MAP4, MAPK1, MARCHF5, MARCKSL1, MATR3, MAVS, MAZ, MBD3, MBOAT7, MCCC1, MCCC2, MCFD2, MCM2, MCM3, MCM4, MCM5, MCM6, MCM7, MCU, MDC1, MDH1, MDH2, MDN1, ME2, MECR, MED23, MEN1, MESD, METAP2, METTL15, MFF, MFN2, MGST2, MGST3, MIA3, MICOS13, MIF, MINPP1, MIPEP, MIX23, MKI67, MLEC, MMAB, MMGT1, MMUT, MOGS, MPC1, MPC2, MPDU1, MPG, MPP1, MPV17, MPV17L2, MRM1, MRM3, MRPL1, MRPL10, MRPL11, MRPL13, MRPL14, MRPL15, MRPL19, MRPL2, MRPL21, MRPL22, MRPL23, MRPL24, MRPL27, MRPL3, MRPL32, MRPL37, MRPL38, MRPL39, MRPL4, MRPL40, MRPL41, MRPL44, MRPL45, MRPL46, MRPL47, MRPL49, MRPL50, MRPL53, MRPL54, MRPL55, MRPL58, MRPL9, MRPS16, MRPS18A, MRPS18B, MRPS2, MRPS22, MRPS23, MRPS25, MRPS26, MRPS27, MRPS28, MRPS30, MRPS31, MRPS34, MRPS35, MRPS5, MRPS6, MRPS7, MRPS9, MRRF, MSH2, MSH6, MSI2, MSMO1, MSN, MT-ATP6, MT-ATP8, MT-CO2, MT-ND1, MT-ND2, MT-ND4, MT-ND5, MTA2, MTCH1, MTCH2, MTDH, MTHFD1, MTHFD1L, MTHFD2, MTIF2, MTPAP, MTPN, MTREX, MTX1, MTX2, MYBBP1A, MYCBP, MYDGF, MYL4, MYL6, NABP2, NACA, NADK2, NAP1L1, NAP1L4, NAPA, NAPG, NARS2, NASP, NAT10, NAXE, NBAS, NCBP1, NCBP2, NCLN, NCOA5, NCSTN, NDUFA10, NDUFA11, NDUFA2, NDUFA5, NDUFA6, NDUFA8, NDUFA9, NDUFAB1, NDUFAF2, NDUFAF3, NDUFAF4, NDUFAF6, NDUFAF7, NDUFB1, NDUFB10, NDUFB11, NDUFB3, NDUFB4, NDUFB5, NDUFB6, NDUFB9, NDUFS1, NDUFS2, NDUFS3, NDUFS6, NDUFS7, NDUFS8, NDUFV1, NDUFV2, NECTIN2, NFS1, NFU1, NIPBL, NIPSNAP1, NIPSNAP2, NIPSNAP3A, NME1, NME1-NME2, NNT, NOL9, NOLC1, NOM1, NOMO3, NONO, NOP2, NOP56, NOP58, NOP9, NPC2, NPEPPS, NPM1, NSDHL, NSF, NSUN2, NSUN5, NT5DC2, NUCB1, NUCB2, NUCLEOLIN, NUDC, NUDT21, NUMA1, NUP107, NUP133, NUP153, NUP155, NUP160, NUP188, NUP205, NUP210, NUP214, NUP35, NUP37, NUP43, NUP50, NUP54, NUP58, NUP62, NUP85, NUP88, NUP93, NUP98, NXF1, OAT, OCIAD1, OGDH, OLA1, OPA1, OPA3, ORC2, ORC3, ORC5, OSBPL8, OSTC, OXA1L, OXCT1, OXNAD1, OXSM, P3H1, P4HA1, P4HA2, P4HB, PA2G4, PABPC1, PABPC4, PABPN1, PAF1, PAICS, PAM16, PARK7, PARP1, PARS2, PAXBP1, PAXX, PBRM1, PC, PCBP1, PCBP2, PCCB, PCK2, PCMT1, PCNA, PCYOX1, PCYOX1L, PDCD5, PDCD6, PDCD6IP, PDE12, PDF, PDHA1, PDHB, PDHX, PDIA3, PDIA4, PDIA5, PDIA6, PDS5A, PDS5B, PDXK, PEBP1, PEF1, PELP1, PEX14, PEX26, PFDN5, PFN1, PGAM1, PGAM5, PGD, PGK1, PGM2, PGRMC1, PGRMC2, PHB1, PHB2, PHF3, PHF5A, PHF6, PHGDH, PICALM, PIGK, PIGS, PIP4K2A, PITRM1, PKM, PKMYT1, PLD3, PLEC, PLIN2, PLIN3, PLOD1, PLOD3, PLP2, PLRG1, PMPCA, PMPCB, PNN, PNPT1, POFUT1, POFUT2, POGLUT3, POLDIP3, POLG2, POLR1A, POLR1B, POLR1C, POLR1E, POLR1G, POLR2B, POLR2E, POLR2H, POLR2I, POLRMT, PON2, POR, PPA1, PPA2, PPHLN1, PPIA, PPIB, PPID, PPIE, PPIF, PPIG, PPIH, PPIL1, PPOX, PPP1R10, PPP2R1A, PPT1, PQBP1, PRDX1, PRDX2, PRDX3, PRDX4, PRDX5, PRDX6, PREB, PRKCB, PRKCSH, PRKDC, PRORP, PRPF19, PRPF31, PRPF38A, PRPF38B, PRPF4, PRPF40A, PRPF6, PRPF8, PRPS1, PRRC2A, PRSS21, PSIP1, PSMA1, PSMA2, PSMA3, PSMA4, PSMA5, PSMA6, PSMA7, PSMB1, PSMB2, PSMB5, PSMC1, PSMC2, PSMC3, PSMC4, PSMC5, PSMC6, PSMD1, PSMD11, PSMD12, PSMD13, PSMD14, PSMD2, PSMD3, PSMD5, PSMD7, PSME3, PSPC1, PTBP1, PTBP3, PTCD3, PTDSS1, PTDSS2, PTGES2, PTGES3, PTGR3, PTPMT1, PTPN1, PTRH2, PUF60, PUS1, PWP2, PXMP2, PYCR1, PYCR2, PYM1, QKI, RAB10, RAB11A, RAB11FIP1, RAB14, RAB18, RAB1A, RAB1B, RAB21, RAB27A, RAB2A, RAB5A, RAB5B, RAB5C, RAB6A, RAB6B, RAB7A, RAB8A, RAB8B, RAB9A, RAC2, RACK1, RAD18, RAD23B, RAE1, RALA, RALB, RALY, RAN, RANBP1, RANBP2, RANGAP1, RAP1B, RAP2B, RARS2, RAVER1, RBBP4, RBBP6, RBBP7, RBM10, RBM12B, RBM14, RBM15, RBM17, RBM19, RBM25, RBM27, RBM3, RBM39, RBM42, RBM45, RBM5, RBM6, RBM7, RBM8A, RBMX, RCC1, RCC1L, RCC2, RCN2, RCOR1, RDH10, RDH11, RDH13, RDH14, REEP5, REEP6, RER1, RETREG3, RFC1, RFC2, RFC4, RHOA, RHOG, RHOT2, RIDA, RIF1, RINT1, RMDN1, RMDN3, RNH1, RNPS1, RO60, RPA2, RPL10, RPL10A, RPL11, RPL12, RPL13, RPL13A, RPL14, RPL15, RPL17, RPL18, RPL18A, RPL19, RPL22, RPL23, RPL23A, RPL24, RPL26, RPL27, RPL27A, RPL28, RPL29, RPL3, RPL30, RPL31, RPL32, RPL35, RPL36A, RPL38, RPL4, RPL5, RPL6, RPL7, RPL7A, RPL8, RPL9, RPLP0, RPLP1, RPLP2, RPN1, RPN2, RPS10, RPS11, RPS12, RPS13, RPS14, RPS15, RPS15A, RPS16, RPS17, RPS18, RPS19, RPS2, RPS20, RPS21, RPS23, RPS24, RPS25, RPS26, RPS27, RPS27A, RPS28, RPS3, RPS3A, RPS4X, RPS5, RPS6, RPS7, RPS8, RPS9, RPSA, RRBP1, RRP1, RRP12, RRP1B, RTCB, RTN3, RTN4, RTRAF, RUSF1, RUVBL1, RUVBL2, S100A11, S100A6, S100P, SACM1L, SAFB, SAFB2, SAP18, SAR1A, SARS2, SART1, SCAF11, SCAMP3, SCARB2, SCCPDH, SCD, SCFD1, SCFD2, SCO1, SCP2, SDCBP, SDF2L1, SDF4, SDHA, SDHB, SDHC, SDHD, SEC11A, SEC16A, SEC22B, SEC61A1, SEC61B, SEC62, SEC63, SEH1L, SELENOF, SEPTIN9, SERBP1, SERPINH1, SET, SF1, SF3A1, SF3A2, SF3A3, SF3B1, SF3B2, SF3B3, SF3B4, SF3B5, SF3B6, SFPQ, SFSWAP, SFXN1, SGPL1, SGTA, SHMT2, SIL1, SIN3A, SKP1, SLC16A1, SLC1A5, SLC25A1, SLC25A11, SLC25A12, SLC25A13, SLC25A21, SLC25A22, SLC25A24, SLC25A3, SLC25A4, SLC25A5, SLC25A6, SLC27A2, SLC29A1, SLC2A1, SLC2A14, SLC33A1, SLC35B2, SLC35F6, SLC38A2, SLC38A9, SLC39A11, SLC39A7, SLC3A2, SLC75A1, SLC7A5, SLIRP, SLTM, SMARCA4, SMARCA5, SMARCB1, SMARCC1, SMARCC2, SMARCD1, SMARCD2, SMARCE1, SMC1A, SMC3, SMC4, SMCHD1, SMDT1, SMNDC1, SMPD4, SMU1, SNAP23, SNAP29, SND1, SNRNP200, SNRNP40, SNRNP70, SNRPA, SNRPA1, SNRPB, SNRPB2, SNRPC, SNRPD1, SNRPD2, SNRPD3, SNRPE, SNRPF, SNRPG, SNU13, SNW1, SOD1, SOD2, SON, SORT1, SPCS1, SPCS2, SPCS3, SPN, SPNS1, SPR, SPRYD4, SPTLC1, SPTLC2, SQLE, SREK1, SRI, SRP14, SRP19, SRP54, SRP68, SRP72, SRP9, SRPRA, SRPRB, SRRM1, SRRM2, SRRT, SRSF1, SRSF10, SRSF11, SRSF2, SRSF3, SRSF4, SRSF5, SRSF6, SRSF7, SRSF9, SSB, SSBP1, SSR1, SSR2, SSR3, SSR4, ST13, STAG2, STAR, STIM1, STIP1, STMN1, STOML2, STRBP, STT3A, STT3B, STX12, STX17, STX18, STX6, STX7, STXBP2, STXBP3, SUB1, SUCLG1, SUCLG2, SUGP2, SUMO3, SUPT16H, SUPT5H, SUPV3L1, SURF1, SURF4, SYMPK, SYNCRIP, TACO1, TAF2, TAGLN2, TALDO1, TAMM41, TARDBP, TARS1, TBL2, TBL3, TCERG1, TCF3, TCOF1, TCP1, TECR, TERF2IP, TEX10, TEX264, TFAM, TFB2M, TFCP2, TFIP11, TFR2, TFRC, TGFB1, TGOLN2, THEM6, THOC1, THOC2, THOC3, THOC5, THOC6, THOC7, THRAP3, THYN1, TIA1, TIAL1, TIMCC, TIMM13, TIMM17A, TIMM22, TIMM23, TIMM29, TIMM44, TIMM50, TIMM8A, TIMM8B, TIMM9, TIMMDC1, TIMP1, TK1, TKT, TLN1, TM9SF2, TM9SF3, TM9SF4, TMBIM1, TMCO1, TMED1, TMED10, TMED2, TMED5, TMED7, TMED9, TMEM109, TMEM14C, TMEM161A, TMEM165, TMEM167A, TMEM177, TMEM205, TMEM209, TMEM214, TMEM222, TMEM33, TMEM38B, TMEM41A, TMEM41B, TMEM43, TMEM70, TMEM9, TMEM97, TMPO, TMT1A, TMUB1, TMX1, TMX2, TMX3, TNPO1, TNPO3, TOMM20, TOMM22, TOMM40, TOMM5, TOMM6, TOMM7, TOMM70, TOP1, TOP2A, TOP2B, TOR1A, TOR1AIP1, TOR1AIP2, TOR2A, TOR4A, TP53BP1, TPD52L2, TPI1, TPM4, TPP1, TPR, TPST2, TPX2, TRA2A, TRA2B, TRABD, TRAP1, TRIM25, TRIM28, TRIM4, TRIP12, TRMT10C, TRMT1L, TRMT2A, TRPV2, TSFM, TSNAX, TST, TUBA1B, TUBB, TUBB4A, TUBB4B, TUBG1, TUFM, TXN, TXN2, TXNDC12, TXNDC5, TXNL1, TXNL4A, U2AF1, U2AF2, U2SURP, UAP1, UBA1, UBA2, UBAC1, UBAP2L, UBE2G2, UBE2K, UBE2L3, UBQLN4, UBXN4, UCHL5, UFC1, UFL1, UGGT1, UHRF1, UNC13D, UQCC1, UQCR10, UQCRB, UQCRC1, UQCRC2, UQCRFS1, UQCRH, UQCRQ, URB1, USP3, USP39, UTP14A, VAMP7, VAMP8, VAPA, VAPB, VARS1, VARS2, VAT1, VCL, VCP, VDAC1, VDAC2, VDAC3, VIM, VIRMA, VKORC1L1, VMA21, VMA22, VPS35, VRK1, VTI1A, WARS1, WARS2, WDR18, WDR3, WDR33, WDR36, WDR43, WDR5, WTAP, XPO1, XPO5, XRCC5, XRCC6, YARS1, YARS2, YBX1, YIF1B, YIPF3, YIPF5, YME1L1, YWHAB, YWHAE, YWHAG, YWHAQ, YWHAZ, ZC3H11A, ZC3H13, ZC3H15, ZC3H18, ZC3H4, ZC3HAV1, ZC3HC1, ZFP42, ZFR, ZMPSTE24, ZMYND8, ZNF207, ZNF326, ZNF346, ZNF638, ZW10
Column: 13046_2018_843_MOESM3_ESM.xlsx-Total_protein_quantification-Unnamed_4
Caption: FDR threshold of ≤5% over eight runs allowed to obtain a detection rate of 75.**3**  Table S2. SWATH-MS Data. (XLSX 884 kb)

Genes (1779): AAAS, AARS1, AARS2, ABCB10, ABCB6, ABCB7, ABCE1, ABCF1, ABHD10, ABHD11, ABHD16A, ABHD5, ACAA1, ACAA2, ACAD9, ACADM, ACADS, ACADSB, ACADVL, ACAT1, ACBD3, ACIN1, ACLY, ACO2, ACOT13, ACOT8, ACOT9, ACOX1, ACP1, ACSF3, ACSL3, ACSL4, ACTB, ACTL6A, ACTN4, ACTR1B, ADAM10, ADPGK, ADRM1, AFG3L2, AGK, AGPAT5, AGPS, AGTRAP, AHCY, AHNAK, AHSA1, AIFM1, AIMP1, AK2, AK3, AK4, AKAP1, AKAP12, AKAP8, AKAP8L, AKR1C2, AKR7A2, ALB, ALDH18A1, ALDH1A2, ALDH1B1, ALDH2, ALDH4A1, ALDH5A1, ALDOA, ALDOC, ALG5, ALG9, ALYREF, ANAPC7, ANO10, ANP32A, ANP32B, ANXA1, ANXA11, ANXA2, ANXA3, ANXA4, ANXA5, AP1B1, AP2A1, AP2B1, AP2M1, API5, APMAP, APOBEC3C, APOC1, APOC3, APOO, APOOL, AQR, ARCN1, ARF1, ARF4, ARG2, ARHGDIA, ARHGEF2, ARID1A, ARID3A, ARL6IP5, ARL8B, ARMC10, ARPC3, ASAH1, ASH2L, ASNS, ATAD3A, ATAD3B, ATIC, ATL2, ATL3, ATP13A1, ATP1A1, ATP1B3, ATP2A2, ATP2A3, ATP5F1A, ATP5F1B, ATP5F1C, ATP5F1D, ATP5IF1, ATP5ME, ATP5MF, ATP5MG, ATP5MK, ATP5PB, ATP5PD, ATP5PF, ATP5PO, ATP6AP1, ATP6AP2, ATP6V0C, ATP6V0D1, ATP6V1A, ATP6V1B2, ATP6V1E1, ATP6V1F, ATP6V1G1, ATP6V1H, AUP1, AURKB, B2M, B3GAT3, B4GAT1, BAG2, BANF1, BAX, BCAP31, BCAS2, BCAT2, BCL2L1, BCL2L13, BCLAF1, BCS1L, BID, BLMH, BLVRB, BOLA3, BRI3BP, BSG, BST2, BTF3, BUB3, BUD31, BYSL, C19orf25, C1QBP, C8orf82, CACYBP, CAD, CALM2, CALR, CALU, CAND1, CANX, CAP1, CAPN1, CAPNS1, CAPRIN1, CAPZB, CAT, CBX3, CBX5, CCAR1, CCAR2, CCDC47, CCNK, CCT2, CCT3, CCT4, CCT5, CCT6A, CCT7, CCT8, CD2BP2, CD59, CD81, CDC37, CDC40, CDC42, CDC5L, CDC73, CDK1, CDK11B, CDK12, CDK2AP1, CDK5RAP3, CDKAL1, CEBPZ, CELF1, CENPF, CEPT1, CERS2, CFL1, CHAF1B, CHAMP1, CHCHD2, CHCHD3, CHCHD4, CHD4, CHERP, CHORDC1, CHP1, CHTOP, CIRBP, CISD1, CISD2, CKAP5, CKB, CLIC1, CLINT1, CLPB, CLPP, CLPTM1, CLPTM1L, CLPX, CLTA, CLTC, CMAS, CMC1, CNBP, CNIH4, CNP, CNPY3, COA6, COIL, COLGALT1, COMT, COMTD1, COPA, COPB1, COPB2, COPE, COPG1, COQ3, COQ8A, COQ9, COX17, COX20, COX4I1, COX5A, COX5B, COX6B1, COXFA4, CPD, CPNE1, CPNE3, CPOX, CPSF1, CPSF2, CPSF3, CPSF4, CPSF6, CPSF7, CPT1A, CPT2, CREG1, CRKL, CRNKL1, CRYZ, CS, CSE1L, CSNK1A1, CSNK2A1, CSNK2A2, CSNK2B, CSTB, CSTF1, CSTF2, CSTF3, CTNNBL1, CTR9, CTSA, CTSB, CTSC, CTSD, CTSH, CTSL, CUTA, CWC22, CYB5B, CYB5R1, CYB5R3, CYC1, CYCS, CYP51A1, DAD1, DAP3, DARS1, DARS2, DAZAP1, DBT, DCAKD, DCTPP1, DCXR, DDB1, DDOST, DDRGK1, DDX1, DDX17, DDX18, DDX19A, DDX21, DDX23, DDX24, DDX39A, DDX39B, DDX3X, DDX46, DDX47, DDX5, DDX50, DDX6, DECR1, DEK, DERL1, DHCR24, DHCR7, DHODH, DHRS1, DHRS4, DHRS7, DHRS7B, DHX15, DHX30, DHX9, DIABLO, DIAPH1, DIDO1, DKC1, DLAT, DLD, DLST, DMAC2L, DNAJA1, DNAJA2, DNAJA3, DNAJB1, DNAJB11, DNAJB12, DNAJC1, DNAJC10, DNAJC17, DNAJC19, DNASE2, DNTTIP2, DPF2, DPM1, DPM3, DPY30, DRAP1, DRG1, DTYMK, DUT, DYNC1H1, EARS2, EBP, ECH1, ECHS1, ECI1, ECI2, ECM1, EDC4, EEF1A1, EEF1B2, EEF1D, EEF1G, EEF2, EFTUD2, EHHADH, EIF1, EIF2AK2, EIF2B4, EIF2S1, EIF2S2, EIF2S3, EIF3A, EIF3C, EIF3F, EIF3L, EIF3M, EIF4A1, EIF4A3, EIF4G1, EIF5A, EIF5B, EIF6, ELAVL1, ELOB, EMC1, EMC2, EMC7, EMD, ENDOG, ENO1, EP400, EPB41L2, EPCAM, EPHX1, EPHX2, EPPK1, EPRS1, ERAL1, ERAP1, ERG28, ERH, ERLEC1, ERLIN1, ERLIN2, ERMP1, ERO1A, ERP29, ERP44, ESYT1, ESYT2, ETF1, ETFA, ETFB, ETHE1, EWSR1, EXOSC10, EXOSC2, EXOSC5, EXOSC6, EXOSC7, EXOSC8, EXOSC9, EZR, F11R, FADS1, FADS3, FAF2, FAH, FAHD1, FAHD2A, FAM162A, FAM20B, FAM3C, FANCI, FARSA, FARSB, FASN, FASTKD2, FASTKD4, FASTKD5, FBL, FDFT1, FDX1, FDXR, FECH, FEN1, FERMT3, FH, FIP1L1, FIS1, FKBP1A, FKBP2, FKBP3, FKBP4, FLAD1, FLNA, FLNB, FLNC, FLOT1, FRG1, FUBP1, FUBP3, FUNDC2, FUS, FXN, FXR1, G3BP1, G3BP2, G6PD, GADD45GIP1, GALNT2, GALNT7, GANAB, GAPDH, GAR1, GART, GATA1, GATAD2A, GATB, GATD3, GCAT, GCDH, GCN1, GCSH, GDI2, GEMIN5, GET3, GFM1, GFM2, GFPT1, GGH, GLB1, GLG1, GLMP, GLO1, GLRX3, GLRX5, GLS, GLUD1, GLYR1, GMPS, GNA14, GNAI3, GNB1, GNB2, GNPAT, GNS, GOLGA2, GOLGB1, GOLIM4, GORASP2, GOSR1, GOT1, GOT2, GP1BB, GPAA1, GPAT3, GPHRB, GPI, GRHPR, GRPEL1, GRSF1, GSR, GSTK1, GSTO1, GSTP1, GTF2H4, GTF2I, GTF3C1, GTF3C4, GTPBP10, GTPBP3, GTPBP4, GUF1, GUK1, H1-10, H1-2, H1-5, H2AC18, H2AZ2, H2BC15, H3-3B, H3C1, H3C15, H4C1, HACD3, HACL1, HACL2, HADH, HADHA, HADHB, HARS2, HAX1, HBG1, HBG2, HBZ, HCCS, HCFC1, HDAC1, HDGFL2, HDHD5, HDLBP, HEATR1, HEMGN, HEXA, HEXB, HIBADH, HIBCH, HIC2, HIGD1A, HIGD2A, HINT1, HINT2, HK1, HK2, HM13, HMG20A, HMGB1, HMGB2, HMGB3, HMGCL, HMGN1, HMGN2, HMOX2, HNRNPA0, HNRNPA1, HNRNPA2B1, HNRNPA3, HNRNPAB, HNRNPC, HNRNPD, HNRNPDL, HNRNPF, HNRNPH1, HNRNPH2, HNRNPH3, HNRNPK, HNRNPL, HNRNPLL, HNRNPM, HNRNPR, HNRNPU, HNRNPUL1, HNRNPUL2, HPCAL1, HPRT1, HRC, HS2ST1, HSD17B10, HSD17B11, HSD17B12, HSD17B4, HSD17B8, HSDL1, HSDL2, HSP90AA1, HSP90AB1, HSP90B1, HSPA4, HSPA5, HSPA8, HSPA9, HSPB1, HSPD1, HSPE1, HSPH1, HTATIP2, HTRA2, HYOU1, IARS1, IARS2, ICAM2, IDH1, IDH2, IDH3A, IDH3B, IDH3G, IER3IP1, IFITM1, IGF2BP1, IGF2BP2, IGF2BP3, IGF2R, IK, ILF2, ILF3, IMMT, IMPDH2, INTS10, INTS13, INTS14, IPO5, IPO7, IPO9, IQGAP1, ISOC1, ISOC2, ITGA5, ITGB1, JAGN1, KARS1, KDELR2, KDM5B, KGD4, KHDRBS1, KHSRP, KIF22, KIFC1, KPNA2, KPNA3, KPNA4, KPNB1, KRT1, KRT10, KRT18, KRT19, KRT2, KRT8, KRT9, KRTCAP2, L2HGDH, LAMP1, LAMTOR1, LAMTOR2, LAMTOR3, LAMTOR5, LAP3, LARP1, LARP4, LARS2, LBR, LCLAT1, LCP1, LDAH, LDHA, LDHB, LDLR, LETM1, LGALS1, LIG3, LIMK2, LMAN1, LMAN2, LMAN2L, LMBRD1, LMNA, LMNB1, LNPEP, LONP1, LPCAT1, LRPPRC, LRRC47, LRRC59, LSM2, LSM3, LSM4, LSM6, LSM7, LSM8, LSR, LSS, LUC7L2, LUC7L3, LYPLA1, LYPLAL1, LYRM7, M6PR, MACROD1, MAGOH, MALSU1, MAN2B1, MANF, MAP4, MAPK1, MARCHF5, MARCKSL1, MATR3, MAVS, MAZ, MBD3, MBOAT7, MCCC1, MCCC2, MCFD2, MCM2, MCM3, MCM4, MCM5, MCM6, MCM7, MCU, MDC1, MDH1, MDH2, MDN1, ME2, MECR, MED23, MEN1, MESD, METAP2, METTL15, MFF, MFN2, MGST2, MGST3, MIA3, MICOS13, MIF, MINPP1, MIPEP, MIX23, MKI67, MLEC, MMAB, MMGT1, MMUT, MOGS, MPC1, MPC2, MPDU1, MPG, MPP1, MPV17, MPV17L2, MRM1, MRM3, MRPL1, MRPL10, MRPL11, MRPL13, MRPL14, MRPL15, MRPL19, MRPL2, MRPL21, MRPL22, MRPL23, MRPL24, MRPL27, MRPL3, MRPL32, MRPL37, MRPL38, MRPL39, MRPL4, MRPL40, MRPL41, MRPL44, MRPL45, MRPL46, MRPL47, MRPL49, MRPL50, MRPL53, MRPL54, MRPL55, MRPL58, MRPL9, MRPS16, MRPS18A, MRPS18B, MRPS2, MRPS22, MRPS23, MRPS25, MRPS26, MRPS27, MRPS28, MRPS30, MRPS31, MRPS34, MRPS35, MRPS5, MRPS6, MRPS7, MRPS9, MRRF, MSH2, MSH6, MSI2, MSMO1, MSN, MT-ATP6, MT-ATP8, MT-CO2, MT-ND1, MT-ND2, MT-ND4, MT-ND5, MTA2, MTCH1, MTCH2, MTDH, MTHFD1, MTHFD1L, MTHFD2, MTIF2, MTPAP, MTPN, MTREX, MTX1, MTX2, MYBBP1A, MYCBP, MYDGF, MYL4, MYL6, NABP2, NACA, NADK2, NAP1L1, NAP1L4, NAPA, NAPG, NARS2, NASP, NAT10, NAXE, NBAS, NCBP1, NCBP2, NCLN, NCOA5, NCSTN, NDUFA10, NDUFA11, NDUFA2, NDUFA5, NDUFA6, NDUFA8, NDUFA9, NDUFAB1, NDUFAF2, NDUFAF3, NDUFAF4, NDUFAF6, NDUFAF7, NDUFB1, NDUFB10, NDUFB11, NDUFB3, NDUFB4, NDUFB5, NDUFB6, NDUFB9, NDUFS1, NDUFS2, NDUFS3, NDUFS6, NDUFS7, NDUFS8, NDUFV1, NDUFV2, NECTIN2, NFS1, NFU1, NIPBL, NIPSNAP1, NIPSNAP2, NIPSNAP3A, NME1, NME1-NME2, NNT, NOL9, NOLC1, NOM1, NOMO3, NONO, NOP2, NOP56, NOP58, NOP9, NPC2, NPEPPS, NPM1, NSDHL, NSF, NSUN2, NSUN5, NT5DC2, NUCB1, NUCB2, NUCLEOLIN, NUDC, NUDT21, NUMA1, NUP107, NUP133, NUP153, NUP155, NUP160, NUP188, NUP205, NUP210, NUP214, NUP35, NUP37, NUP43, NUP50, NUP54, NUP58, NUP62, NUP85, NUP88, NUP93, NUP98, NXF1, OAT, OCIAD1, OGDH, OLA1, OPA1, OPA3, ORC2, ORC3, ORC5, OSBPL8, OSTC, OXA1L, OXCT1, OXNAD1, OXSM, P3H1, P4HA1, P4HA2, P4HB, PA2G4, PABPC1, PABPC4, PABPN1, PAF1, PAICS, PAM16, PARK7, PARP1, PARS2, PAXBP1, PAXX, PBRM1, PC, PCBP1, PCBP2, PCCB, PCK2, PCMT1, PCNA, PCYOX1, PCYOX1L, PDCD5, PDCD6, PDCD6IP, PDE12, PDF, PDHA1, PDHB, PDHX, PDIA3, PDIA4, PDIA5, PDIA6, PDS5A, PDS5B, PDXK, PEBP1, PEF1, PELP1, PEX14, PEX26, PFDN5, PFN1, PGAM1, PGAM5, PGD, PGK1, PGM2, PGRMC1, PGRMC2, PHB1, PHB2, PHF3, PHF5A, PHF6, PHGDH, PICALM, PIGK, PIGS, PIP4K2A, PITRM1, PKM, PKMYT1, PLD3, PLEC, PLIN2, PLIN3, PLOD1, PLOD3, PLP2, PLRG1, PMPCA, PMPCB, PNN, PNPT1, POFUT1, POFUT2, POGLUT3, POLDIP3, POLG2, POLR1A, POLR1B, POLR1C, POLR1E, POLR1G, POLR2B, POLR2E, POLR2H, POLR2I, POLRMT, PON2, POR, PPA1, PPA2, PPHLN1, PPIA, PPIB, PPID, PPIE, PPIF, PPIG, PPIH, PPIL1, PPOX, PPP1R10, PPP2R1A, PPT1, PQBP1, PRDX1, PRDX2, PRDX3, PRDX4, PRDX5, PRDX6, PREB, PRKCB, PRKCSH, PRKDC, PRORP, PRPF19, PRPF31, PRPF38A, PRPF38B, PRPF4, PRPF40A, PRPF6, PRPF8, PRPS1, PRRC2A, PRSS21, PSIP1, PSMA1, PSMA2, PSMA3, PSMA4, PSMA5, PSMA6, PSMA7, PSMB1, PSMB2, PSMB5, PSMC1, PSMC2, PSMC3, PSMC4, PSMC5, PSMC6, PSMD1, PSMD11, PSMD12, PSMD13, PSMD14, PSMD2, PSMD3, PSMD5, PSMD7, PSME3, PSPC1, PTBP1, PTBP3, PTCD3, PTDSS1, PTDSS2, PTGES2, PTGES3, PTGR3, PTPMT1, PTPN1, PTRH2, PUF60, PUS1, PWP2, PXMP2, PYCR1, PYCR2, PYM1, QKI, RAB10, RAB11A, RAB11FIP1, RAB14, RAB18, RAB1A, RAB1B, RAB21, RAB27A, RAB2A, RAB5A, RAB5B, RAB5C, RAB6A, RAB6B, RAB7A, RAB8A, RAB8B, RAB9A, RAC2, RACK1, RAD18, RAD23B, RAE1, RALA, RALB, RALY, RAN, RANBP1, RANBP2, RANGAP1, RAP1B, RAP2B, RARS2, RAVER1, RBBP4, RBBP6, RBBP7, RBM10, RBM12B, RBM14, RBM15, RBM17, RBM19, RBM25, RBM27, RBM3, RBM39, RBM42, RBM45, RBM5, RBM6, RBM7, RBM8A, RBMX, RCC1, RCC1L, RCC2, RCN2, RCOR1, RDH10, RDH11, RDH13, RDH14, REEP5, REEP6, RER1, RETREG3, RFC1, RFC2, RFC4, RHOA, RHOG, RHOT2, RIDA, RIF1, RINT1, RMDN1, RMDN3, RNH1, RNPS1, RO60, RPA2, RPL10, RPL10A, RPL11, RPL12, RPL13, RPL13A, RPL14, RPL15, RPL17, RPL18, RPL18A, RPL19, RPL22, RPL23, RPL23A, RPL24, RPL26, RPL27, RPL27A, RPL28, RPL29, RPL3, RPL30, RPL31, RPL32, RPL35, RPL36A, RPL38, RPL4, RPL5, RPL6, RPL7, RPL7A, RPL8, RPL9, RPLP0, RPLP1, RPLP2, RPN1, RPN2, RPS10, RPS11, RPS12, RPS13, RPS14, RPS15, RPS15A, RPS16, RPS17, RPS18, RPS19, RPS2, RPS20, RPS21, RPS23, RPS24, RPS25, RPS26, RPS27, RPS27A, RPS28, RPS3, RPS3A, RPS4X, RPS5, RPS6, RPS7, RPS8, RPS9, RPSA, RRBP1, RRP1, RRP12, RRP1B, RTCB, RTN3, RTN4, RTRAF, RUSF1, RUVBL1, RUVBL2, S100A11, S100A6, S100P, SACM1L, SAFB, SAFB2, SAP18, SAR1A, SARS2, SART1, SCAF11, SCAMP3, SCARB2, SCCPDH, SCD, SCFD1, SCFD2, SCO1, SCP2, SDCBP, SDF2L1, SDF4, SDHA, SDHB, SDHC, SDHD, SEC11A, SEC16A, SEC22B, SEC61A1, SEC61B, SEC62, SEC63, SEH1L, SELENOF, SEPTIN9, SERBP1, SERPINH1, SET, SF1, SF3A1, SF3A2, SF3A3, SF3B1, SF3B2, SF3B3, SF3B4, SF3B5, SF3B6, SFPQ, SFSWAP, SFXN1, SGPL1, SGTA, SHMT2, SIL1, SIN3A, SKP1, SLC16A1, SLC1A5, SLC25A1, SLC25A11, SLC25A12, SLC25A13, SLC25A21, SLC25A22, SLC25A24, SLC25A3, SLC25A4, SLC25A5, SLC25A6, SLC27A2, SLC29A1, SLC2A1, SLC2A14, SLC33A1, SLC35B2, SLC35F6, SLC38A2, SLC38A9, SLC39A11, SLC39A7, SLC3A2, SLC75A1, SLC7A5, SLIRP, SLTM, SMARCA4, SMARCA5, SMARCB1, SMARCC1, SMARCC2, SMARCD1, SMARCD2, SMARCE1, SMC1A, SMC3, SMC4, SMCHD1, SMDT1, SMNDC1, SMPD4, SMU1, SNAP23, SNAP29, SND1, SNRNP200, SNRNP40, SNRNP70, SNRPA, SNRPA1, SNRPB, SNRPB2, SNRPC, SNRPD1, SNRPD2, SNRPD3, SNRPE, SNRPF, SNRPG, SNU13, SNW1, SOD1, SOD2, SON, SORT1, SPCS1, SPCS2, SPCS3, SPN, SPNS1, SPR, SPRYD4, SPTLC1, SPTLC2, SQLE, SREK1, SRI, SRP14, SRP19, SRP54, SRP68, SRP72, SRP9, SRPRA, SRPRB, SRRM1, SRRM2, SRRT, SRSF1, SRSF10, SRSF11, SRSF2, SRSF3, SRSF4, SRSF5, SRSF6, SRSF7, SRSF9, SSB, SSBP1, SSR1, SSR2, SSR3, SSR4, ST13, STAG2, STAR, STIM1, STIP1, STMN1, STOML2, STRBP, STT3A, STT3B, STX12, STX17, STX18, STX6, STX7, STXBP2, STXBP3, SUB1, SUCLG1, SUCLG2, SUGP2, SUMO3, SUPT16H, SUPT5H, SUPV3L1, SURF1, SURF4, SYMPK, SYNCRIP, TACO1, TAF2, TAGLN2, TALDO1, TAMM41, TARDBP, TARS1, TBL2, TBL3, TCERG1, TCF3, TCOF1, TCP1, TECR, TERF2IP, TEX10, TEX264, TFAM, TFB2M, TFCP2, TFIP11, TFR2, TFRC, TGFB1, TGOLN2, THEM6, THOC1, THOC2, THOC3, THOC5, THOC6, THOC7, THRAP3, THYN1, TIA1, TIAL1, TIMCC, TIMM13, TIMM17A, TIMM22, TIMM23, TIMM29, TIMM44, TIMM50, TIMM8A, TIMM8B, TIMM9, TIMMDC1, TIMP1, TK1, TKT, TLN1, TM9SF2, TM9SF3, TM9SF4, TMBIM1, TMCO1, TMED1, TMED10, TMED2, TMED5, TMED7, TMED9, TMEM109, TMEM14C, TMEM161A, TMEM165, TMEM167A, TMEM177, TMEM205, TMEM209, TMEM214, TMEM222, TMEM33, TMEM38B, TMEM41A, TMEM41B, TMEM43, TMEM70, TMEM9, TMEM97, TMPO, TMT1A, TMUB1, TMX1, TMX2, TMX3, TNPO1, TNPO3, TOMM20, TOMM22, TOMM40, TOMM5, TOMM6, TOMM7, TOMM70, TOP1, TOP2A, TOP2B, TOR1A, TOR1AIP1, TOR1AIP2, TOR2A, TOR4A, TP53BP1, TPD52L2, TPI1, TPM4, TPP1, TPR, TPST2, TPX2, TRA2A, TRA2B, TRABD, TRAP1, TRIM25, TRIM28, TRIM4, TRIP12, TRMT10C, TRMT1L, TRMT2A, TRPV2, TSFM, TSNAX, TST, TUBA1B, TUBB, TUBB4A, TUBB4B, TUBG1, TUFM, TXN, TXN2, TXNDC12, TXNDC5, TXNL1, TXNL4A, U2AF1, U2AF2, U2SURP, UAP1, UBA1, UBA2, UBAC1, UBAP2L, UBE2G2, UBE2K, UBE2L3, UBQLN4, UBXN4, UCHL5, UFC1, UFL1, UGGT1, UHRF1, UNC13D, UQCC1, UQCR10, UQCRB, UQCRC1, UQCRC2, UQCRFS1, UQCRH, UQCRQ, URB1, USP3, USP39, UTP14A, VAMP7, VAMP8, VAPA, VAPB, VARS1, VARS2, VAT1, VCL, VCP, VDAC1, VDAC2, VDAC3, VIM, VIRMA, VKORC1L1, VMA21, VMA22, VPS35, VRK1, VTI1A, WARS1, WARS2, WDR18, WDR3, WDR33, WDR36, WDR43, WDR5, WTAP, XPO1, XPO5, XRCC5, XRCC6, YARS1, YARS2, YBX1, YIF1B, YIPF3, YIPF5, YME1L1, YWHAB, YWHAE, YWHAG, YWHAQ, YWHAZ, ZC3H11A, ZC3H13, ZC3H15, ZC3H18, ZC3H4, ZC3HAV1, ZC3HC1, ZFR, ZMPSTE24, ZMYND8, ZNF207, ZNF326, ZNF346, ZNF638, ZW10
Column: 13046_2018_843_MOESM3_ESM.xlsx-Filtered_protein_quantification-Unnamed_4
Caption: FDR threshold of ≤5% over eight runs allowed to obtain a detection rate of 75.**3**  Table S2. SWATH-MS Data. (XLSX 884 kb)

Paper: PMC6060558 (part 2 of 2)
